Paper: PMC5223086
Gene lists read by software from the paper's tables and supplementary files (Rummagene). Names were converted to human gene symbols, whatever the organism studied; row order is not kept.

Column: tpj201567x3.xls-Table_S1-_Gene_Expression_Data-Unnamed_1; tpj201567x3.xls-Table_S1-_Gene_Expression_Data-Unnamed_5; tpj201567x3.xls-Table_S1-_Gene_Expression_Data-Unnamed_11
Caption: Click here for additional data file
Genes (110): ACAD10, ACTN2, ALB, ALG8, ARMC8, ASCC1, BCAT2, BCKDHB, BTG2, CACNG4, CADM3, CASP6, CCDC174, CCDC190, CCDC40, CCDC85B, CD8B, CFAP91, CHID1, COL4A3, CRACR2A, CSHL1, CWF19L2, DCTPP1, DHPS, DLX5, DPYSL3, DTYMK, ECE2, ECI2, EDC3, EIF1AD, EIF5A, ELOA2, EXOG, FAM124A, FAM193B, FAM81A, FBXL8, FRMD4A, GLIPR1L1, GOSR2, GRIA2, GTF3C3, HEXA, HSPB1, INHBA, IQCF5, ITGBL1, LDLRAD4, LZTS1, MIEF2, MINAR1, MLLT10, MPI, MSX1, MT1F, NANOG, NLGN3, NR2C2AP, OTUB1, PHF21A, PHF21B, PLCG2, PNCK, PRKCA, PTPA, PTPRD, RAB26, RAB2A, REXO1, RGMB, RGS1, RGS16, RNF17, RNF175, RNF181, RTP1, SEC22C, SFRP1, SLC13A2, SLC2A2, SOFU1, SPAG8, SPMIP6, SSH2, STOML2, SYNDIG1, TAFA1, TDP1, TDRKH, TESPA1, THPO, TLK2, TMEM101, TMEM160, TRAPPC11, TRIM16, TRIM36, UBE3B, UBN2, UQCC1, VWA1, WNT5B, ZDHHC24, ZNF649, ZNF75A, ZNF780B, ZNHIT1, ZSCAN12

Column: tpj201567x3.xls-Table_S2_-_Moduland_Clusters-Unnamed_1
Caption: Click here for additional data file
Genes (19): ACVR2A, ALB, ASF1B, CDK1, DOT1L, ELOA2, FBF1, GNAI3, GRN, HOXA1, KDM1A, MAML3, NHSL3, NUMBL, PICK1, PRDX2, PRMT1, TBP, YWHAB

Column: tpj201567x3.xls-Table_S2_-_Moduland_Clusters-Unnamed_2
Caption: Click here for additional data file
Genes (16): ACVR2B, ASF1A, CSK, DLG4, DLX5, ELOA2, EP300, FBF1, FRMD4A, GRIP1, HDAC2, HSPB1, PPP1CA, SPAG8, TRIM29, YWHAG

Column: tpj201567x3.xls-Table_S2_-_Moduland_Clusters-Unnamed_3
Caption: Click here for additional data file
Genes (12): ACVR1, DCP1B, DLG4, FAM124A, HDAC1, HOXC8, LYN, NANOG, PRKCA, RPS6KA1, SKP2, TUBGCP4

Column: tpj201567x3.xls-Table_S2_-_Moduland_Clusters-Unnamed_4
Caption: Click here for additional data file
Genes (11): CFAP91, CUL1, CUL3, ECI2, MLLT1, MSX2, OTUB1, RAB11A, XPO1, ZFP36, ZNF165

Column: tpj201567x3.xls-Table_S2_-_Moduland_Clusters-Unnamed_5
Caption: Click here for additional data file
Genes (11): CNOT1, EGFR, ELAVL1, GTF3C2, HMG20B, PTPA, SP1, TRIM29, YEATS4, YWHAQ, ZNF649

Column: tpj201567x3.xls-Table_S2_-_Moduland_Clusters-Unnamed_6
Caption: Click here for additional data file
Genes (11): ACTN2, CCDC85B, DISC1, FAM124A, FAM193B, MCRS1, MED19, NLGN3, PRKAR2B, SRA1, YWHAZ

Column: tpj201567x3.xls-Table_S2_-_Moduland_Clusters-Unnamed_7
Caption: Click here for additional data file
Genes (10): BTG2, CBX5, DCP2, EIF5A, HOXC8, NDEL1, PRKCA, RCOR1, REXO1, TRAF2

Column: tpj201567x3.xls-Table_S2_-_Moduland_Clusters-Unnamed_8
Caption: Click here for additional data file
Genes (9): ACTN2, DDX6, GCC1, GTF3C3, H3C14, RHOXF2, TMEM101, UBQLN4, UTP14A

Column: tpj201567x3.xls-Table_S2_-_Moduland_Clusters-Unnamed_9
Caption: Click here for additional data file
Genes (10): ALB, CASP6, CUL2, DHPS, GCC1, GRIN2B, H3-4, RANBP9, SSH2, ZNF281

Column: tpj201567x3.xls-Sheet1-Master_Regulator
Caption: Click here for additional data file
Genes (143): ACTL6A, ACVR1, APP, ARHGAP24, ASF1A, ATF3, BMP4, BMP6, BRS3, CBX5, CCNA1, CCNB1, CD8A, CDC20, CDC25B, CERK, CHAF1A, CHEK2, COCH, CRMP1, CRYAB, CRYM, CUL1, CX3CR1, CYP1A1, CYP1A2, CYP1B1, DAND5, DAXX, DICER1, DLX2, DNAJA3, E2F3, E2F5, EPAS1, ERVW-1, FCER1A, FGF2, FGF8, FOXL2, GFPT1, GHSR, GNL3, GNRH1, HAND2, HCAR2, HDAC1, HGF, HMX2, HOXB7, HUWE1, ITGA11, KAT5, LATS1, LDB1, LHX3, LHX4, LRP2, MAD2L2, MAGED1, MAP4K4, MAPK8IP1, MAPKAPK3, MBD5, MCRS1, MDC1, MECP2, MELK, MNX1, MRE11, MSX1, MYC, NEK6, NKX2-2, NPY2R, NSF, OSMR, OTX1, PAK2, PAX9, PCSK1, PCSK5, PHB1, PIAS4, PIK3R2, PIM1, PIM2, PML, POU1F1, POU5F1, PPP1CC, PPP2R1A, PPP2R5C, PRKCI, PRPF19, PSMC3, PTPRS, PTTG1, RAB1A, RAD23A, RAD23B, RASGRF1, RBL1, RBP1, RCHY1, RFX3, RIMS2, RPL11, SALL4, SAT1, SCGB3A2, SERP1, SIRT3, SLC20A1, SLC5A1, SMARCA4, SNCAIP, SOST, STK11, SUMO1, SYVN1, TBP, TCF7L1, TFEB, THRB, TIMP2, TOPORS, TP53, TREM1, TRIM28, TRIM39, TRIM41, UBA2, UBE2L3, UBE3A, UBQLN1, UBR5, UHRF2, WNT10B, YAF2, YY1, ZEB2, ZSCAN1
